Gene lists read by software from the paper's tables and supplementary files (Rummagene). Names were converted to human gene symbols, whatever the organism studied; row order is not kept.

Genes (6): GAPDH GCK HSPB1 PHGDH PHKB SOX6
Column: main.nxml--Gene_name
Caption: selected DEGs and the house-keeping gene GAPDH were designed using Primer Premier 5 software (**Table 1**)  Primers used in the real-time PCRGAPDHPHKBSOX6GCKHSPB1PHGDH

Paper: PMC9579406
